Source: Rummagene, which extracts columns of genes from supplementary tables. Genes are given as human symbols even where the study used another organism, and not in the table's order.

Genes (560): ABCB7, ABHD3, ACSS3, ACTL6A, ADAM9, ADAMTS9, AGPAT5, AHR, ALG6, ANO6, ANXA1, AP1S2, ARHGAP11B, ARHGAP18, ARL4A, ARRDC3, ARRDC4, ASPM, ATAD2, AURKA, BARD1, BAZ1A, BET1, BLM, BNIP2, BORA, BRCA1, BRCA2, BUB1, BUB1B, C5, CA12, CANX, CASP3, CASP7, CASP8, CAV1, CAV2, CBFB, CBX3, CCDC102B, CCDC14, CCDC146, CCDC15, CCNA2, CCNB1, CCNB2, CCND1, CCNG1, CCNL1, CCT2, CCT6A, CD109, CD164, CD44, CD58, CDCA2, CDCA7, CDCA7L, CDK1, CDK6, CDKN3, CEBPG, CENPA, CENPE, CENPF, CENPI, CENPK, CENPN, CENPU, CENPW, CEP135, CEP55, CETN2, CHCHD3, CHD1, CHD7, CHD9, CHEK1, CHSY1, CKAP2, CKAP2L, CKS2, CLEC2D, CLIC4, CMTM6, CNN3, CNTRL, COL5A2, COPB1, COPB2, COQ2, CPNE3, CPSF3, CROT, CRY1, CRYZ, CTHRC1, CTNNAL1, CTPS2, CYP20A1, DCAF13, DCBLD2, DDIAS, DDX60, DEK, DENND4C, DEPDC1, DEPDC1B, DERA, DESI2, DHFR, DHX40, DKC1, DLGAP5, DMTF1, DNAJB11, DNAJC2, DOCK11, DONSON, DPY19L1, DPY19L3, DPY19L4, DPYD, DRAM2, DRC9, DSN1, DTL, DTYMK, E2F3, E2F7, E2F8, ECT2, EFEMP1, ELF1, EML4, ENPEP, EOGT, EPS8, ERCC6L, ERI1, ERP27, ESCO2, EXO1, EXOSC8, EZH2, FAM111A, FAM111B, FANCD2, FANCI, FBXO5, FDXR, FEM1C, FERMT2, FILIP1L, FKBP5, FNBP1L, FOS, FREM2, FRMD6, FZD6, G3BP1, GABPA, GALNT1, GAR1, GAS2L3, GBE1, GEM, GEN1, GGH, GMNN, GMPR, GNA13, GNAI3, GNG12, GNL2, GOLIM4, GORAB, GPX1, HAT1, HAUS1, HELLS, HERC5, HIF1A, HMCN1, HMGB2, HMGN1, HMGN4, HMMR, HNRNPA2B1, HNRNPF, HNRNPH1, HPS5, HS2ST1, HSP90B1, HSPB1, HSPD1, IFIH1, IFRD1, IFT81, IGSF5, IL18, IL1RAP, ILF2, IMPACT, ING3, INTS12, INTS8, IQGAP1, IRAK4, IRX5, ISG20, ITGA2, ITGA6, ITGAV, ITGB1, ITGB3BP, ITPR2, ITPRID2, KATNA1, KCNE3, KCTD20, KCTD3, KIF11, KIF14, KIF15, KIF18A, KIF18B, KIF20A, KIF20B, KIF23, KIF4A, KLF10, KLF6, KLHL13, KLHL7, KNL1, KNTC1, KPNA2, KRCC1, KYNU, LAP3, LBR, LDHA, LEPROT, LIMS1, LMNB1, LPP, LRR1, LRRCC1, LSM14A, LSM5, LSM8, LXN, LYPLA1, MAD2L1, MAFF, MAGT1, MALT1, MAP3K1, MAP3K7CL, MAP3K8, MAP7D3, MAPK1IP1L, MATN2, MCL1, MCM10, MCM4, MCM6, MCUB, MDM2, MELK, MEOX2, MEX3C, MFSD1, MGME1, MGP, MIS12, MIS18A, MKLN1, MND1, MNS1, MORC4, MREG, MRPL13, MSANTD2, MT2A, MTFR2, MTHFD2, MYOF, NABP1, NAMPT, NAT1, NBPF1, NCAPG, NCAPH, NCBP2, NCK1, NDC1, NDC80, NEDD1, NEDD4, NEIL3, NEK2, NEMP1, NFE2L3, NFIB, NFIL3, NFKBIZ, NMD3, NMI, NOC3L, NOL11, NOL8, NRP1, NUF2, NUP107, NUP155, NUP160, NUP205, NUP43, NUSAP1, NXT2, OFD1, OIP5, OLIG2, OXSR1, OXTR, PABPC1, PAICS, PARP4, PARPBP, PAXBP1, PAXIP1, PBDC1, PBK, PBX3, PCLAF, PCMTD2, PDGFC, PDLIM4, PDLIM5, PGGT1B, PGM2, PGM3, PKN2, PLAT, PLEKHF2, PLGRKT, PLK4, PLOD2, POGLUT3, POLE2, POLG2, POLQ, PON2, POT1, PRC1, PRELID3B, PRIM1, PRIMPOL, PRKDC, PRMT3, PROS1, PRPF3, PRPF38B, PRPF40A, PRR11, PRRC1, PRSS23, PSMC3IP, PSTPIP2, PTPN12, PUS7, PYGL, RAB27A, RAB31, RAD51AP1, RAD54B, RAI14, RALA, RAP1B, RASEF, RB1, RBAK, RBBP7, RBBP8, RBL1, RCAN1, RCN1, RDH10, RDX, RECQL, RFC3, RFC4, RHOQ, RINT1, RMDN1, RMI1, RND3, RNFT1, RP2, RPA3, RPS27L, RRM1, RSPRY1, RYK, SAAL1, SACK1D, SAMD9, SAP30, SAXO6, SDCBP, SEC11A, SEC24A, SENP7, SERBP1, SERPINA3, SERPINA5, SGO2, SHCBP1, SIPA1L2, SKA2, SKA3, SLC22A4, SLC25A24, SLC2A10, SLC30A5, SLC30A7, SLC35F5, SLC38A6, SLC39A14, SMAD5, SMC2, SMC4, SMS, SNAP23, SNAPC1, SNX5, SNX7, SOWAHC, SOX4, SPDL1, SPPL2A, SPTSSA, SRBD1, SREK1, SRGAP1, SRSF10, SRSF6, SSR1, SSR3, ST8SIA4, STAG1, STAG2, STAT1, STC1, STC2, STIL, STK17A, STK17B, STK38, SUCLG2, SUCO, SYNC, SYNCRIP, SYTL4, TANC1, TANK, TBXAS1, TCF12, TDG, TENT5A, TFPI, THOC2, TIA1, TIGAR, TIGD7, TIPARP, TIPIN, TLR5, TMCO1, TMED5, TMEM123, TMEM154, TMEM168, TMEM263, TMEM45A, TMEM51, TMEM60, TMEM67, TMOD3, TMPO, TMX1, TNFRSF11B, TNPO1, TOM1L1, TOP1, TOP2A, TP53INP1, TPM4, TPR, TPRKB, TPX2, TRA2A, TRA2B, TRAM1, TRIM24, TRIM38, TRMT13, TRMT5, TSPAN12, TTK, TVP23B, TWSG1, TXNDC17, TYMS, UACA, UBE2A, UBE2S, UBTD2, UGDH, UHRF1, UIMC1, USP1, VEZF1, VIM, VMP1, VPS54, WASHC4, WDHD1, WEE1, WRN, WSB1, XPR1, XRN2, YAP1, YES1, YTHDF2, ZC3H7A, ZCCHC8, ZFAND6, ZMPSTE24, ZMYM1, ZNF12, ZNF121, ZNF217, ZNF22, ZNF227, ZNF260, ZNF367, ZNF431, ZNF45, ZNF516, ZNF558, ZNF559, ZNF700, ZNF813, ZNF83, ZWILCH
Column: 41598_2025_22034_MOESM2_ESM.xlsx-Supplementary_table_3-Supplementary_table_3_Genes_in_the_intersection_between_endoxifen_and_GBM_gene_expression_signatures

Genes (262): AACS, ABCA2, ABCC8, ABLIM2, ABLIM3, ACO2, ACOT4, ADAM11, ADAP1, ADCY1, ADCY2, ADCYAP1, ADGRL1, ADIRF, ALDOC, AMIGO1, ANKRD34A, AP3B2, APBA1, ARF3, ARRB1, ATP13A2, ATP1A2, ATP6V0A1, AVPI1, B3GALT2, BAIAP2, BAIAP3, BASP1, BCL2L2, BEGAIN, BEX2, BFSP1, BIN1, BOK, BRI3BP, BSN, CA11, CA4, CABLES1, CACNB3, CAMK1G, CAMK2B, CAMK2G, CAMSAP3, CBLN1, CBX6, CCDC92, CD22, CDK5, CDK5R2, CEND1, CEP170B, CERCAM, CHD5, CKB, CLIP3, CLSTN1, CLSTN2, CNKSR2, CNNM1, CPNE5, CRY2, CSRP1, CTIF, CYFIP2, DACT3, DBP, DCTN1, DHCR24, DLGAP2, DNAJB2, DNM1, DTNB, DUSP2, DUSP26, EHD3, ELAVL4, ENC1, ENO2, EPB41L1, ERBB3, ERBB4, FAAH, FAM131A, FAM171A1, FAM50B, FBXL15, FBXL16, FBXO2, FDFT1, FEZ1, FOSB, FRAS1, FUT1, GABARAPL1, GABRA3, GABRA4, GAD1, GATB, GFRA2, GIT1, GNG3, GOT2, GPR143, GPR158, GPR27, GRIA1, GRIN1, GRM4, GRM5, GSTO2, HABP4, HID1, HIVEP2, HPCAL1, HSPB3, INPP1, INPP5J, IPO13, IQSEC1, IQSEC2, ITPK1, ITPKA, JPH3, KCNB1, KCNIP3, KCNJ10, KCNK10, KCNK12, KCTD8, KIAA0513, KIF1A, KIF6, KIFC2, KLC2, KLHL26, KLHL3, L1CAM, LARP6, LDB2, LDOC1, LHX2, LHX6, LIN7B, LPCAT4, LRRC4C, LRRTM4, MADD, MAP1A, MAP3K9, MAPK8IP1, MAPRE2, MAPRE3, MAST3, MOAP1, MPP2, MYO1D, NDRG1, NDRG2, NDRG3, NGB, NGEF, NIPAL3, NUAK1, OMD, PAK1, PALM, PANX2, PCSK1N, PDZD4, PELI3, PIGZ, PIK3C2B, PINK1, PITPNM1, PLA2G4C, PLEKHB1, PLEKHH1, PLLP, PLPP2, PNCK, PPFIA4, PPM1H, PPP1R13B, PPP1R14A, PRKAR1B, PRKCZ, PRRT3, QDPR, R3HDM2, RAB15, RAB26, RAB6B, RAPGEF3, RAPGEFL1, RASAL1, RASL11B, RBP7, RCAN2, RGL1, RIMS3, RNF220, ROGDI, RPS6KL1, RSPO3, RTN2, RTN4RL1, RXFP1, SBF1, SCAMP5, SCN1B, SELENBP1, SEMA4A, SEMA4F, SEMA6B, SEZ6L2, SGPP2, SH2D5, SHANK3, SLC22A17, SLC25A22, SLC25A23, SLC30A3, SLC32A1, SLC6A13, SMAD7, SMAP2, SNTA1, SOBP, SORL1, SPRYD3, SPTBN2, ST6GALNAC6, STOML1, STX1A, STXBP1, SV2B, SYNGR1, TEF, TERF2IP, TESC, THRB, TLN2, TMEM125, TMEM178A, TMEM184B, TMEM38A, TMEM63A, TSPYL4, TUBA4A, TUBG2, TYRO3, UNC5A, USP11, USP54, VAMP2, VIPR1, WSCD2, YPEL3, ZDHHC11, ZNF385B
Column: 41598_2025_22034_MOESM2_ESM.xlsx-Supplementary_table_3-Unnamed_1

Genes (402): ABCC1, ABCC3, ABCF1, ABHD4, ACKR3, ACOX2, ACP6, ACTN4, ADAP2, ADGRG1, AEBP1, AGTRAP, AHCY, AKT1, ALKBH2, ANG, ANXA2R, ANXA5, APH1A, APOBEC3C, APOC1, AR, ARAP3, ARHGAP17, ARHGDIB, ARMCX6, ARPC1B, ASAP3, ASCL1, ATL3, ATP6V1B1, BACE2, BAX, BCL2L12, BCL6, BRAT1, BRMS1, C1QTNF1, CAD, CALR, CANT1, CAPN5, CAVIN1, CCDC167, CCL5, CCN2, CCNL2, CD151, CD68, CD99, CDKN1A, CHD4, CHPF, CHST14, CHST7, CKAP4, CNOT12, COA4, COL5A1, COL6A1, COL6A3, COL8A2, COLGALT1, CPSF4, CRIP1, CSK, CTDSP1, CTDSP2, CTSA, CTSL, CXCL16, CYBA, CYP27B1, CYREN, DAG1, DAP, DBNL, DCHS1, DCTD, DDAH2, DDOST, DDR1, DDX23, DHRS13, DHRS3, DNAAF5, DPEP1, DPM3, DPP3, EDEM2, EHD4, EIF3B, EIF3D, EIF3G, EIF4E2, ELF4, EMILIN2, EN1, ENKD1, EVA1C, EYA2, F11R, FAM193A, FAM20C, FBP1, FHL3, FKBP15, FKBP9, FLNA, FSTL1, FTSJ3, FXYD5, FZD2, FZD5, FZD7, GAA, GADD45G, GAPT, GLIPR2, GNB2, GPC1, GPC4, GPX3, GPX7, GRB10, GRN, GSTK1, GUSB, GYS1, HDGF, HES1, HLA-A, HLA-DMA, HLA-DQB1, HLA-DRB1, HLA-DRB5, HLA-E, HLA-F, HMOX1, HNRNPL, HOXB7, HOXC13, HOXC4, HOXD3, HSD17B10, HSPA6, HYAL2, ID1, ID3, IER2, IER5, IFI30, IFI6, IFITM2, IFNGR2, IGF2R, IGFBP3, IGFBP4, IGFBP5, IGFLR1, ILF3, IMPDH2, INHBB, INPPL1, INSM1, IPO4, IPO9, IRAK1, IRF1, IRF7, ISG15, ITGA5, ITGB2, ITGB8, ITPA, ITPKC, JAG1, JUN, KANK2, KCNMB1, KIAA0040, KIF7, KRT10, LAMB2, LFNG, LGALS3BP, LGALS9, LMAN2L, LOXL3, LPCAT3, LRP1, LRP5, LRRC59, LYPD1, LYZ, MAN2B1, MAPKAPK3, MCM5, MDFI, MDK, METRN, METRNL, MFAP4, MGST2, MICALL2, MIDN, MLEC, MMP9, MOB3A, MOV10, MR1, MSRB1, MUC1, MVB12A, MVP, MXRA5, MYBPH, MYD88, MYH9, MYO9B, NECAP2, NEK6, NKX3-2, NMB, NME4, NNMT, NOP2, NOTCH1, NOTCH3, NPC2, NSUN5, NT5DC2, NUP85, OBSL1, ODC1, ODF2, OLFML2A, OLFML3, ORAI3, OS9, OSR2, P3H1, P4HB, PARP12, PCK2, PCOLCE, PDGFRA, PDLIM1, PDLIM7, PFAS, PFKFB3, PFKFB4, PGLS, PHC1, PHF19, PITX1, PKN1, PLAAT4, PLAU, PLEK2, PLIN2, PLOD1, PLP2, PLXNB2, PMM2, PNP, PODXL, POLR2G, POLR2H, POLR2J, PPP1CA, PPP1R14B, PPP1R18, PRCP, PRKD2, PSME2, PTGFRN, PTK7, PTP4A3, PTPN6, PXDN, PXN, PYCARD, RAB13, RAB20, RAB32, RAB8A, RALY, RAMP1, RAVER1, RBCK1, RBM38, REEP4, RELA, RGL2, RGMA, RGS19, RHBDF1, RHOC, RIT1, RND2, RNF135, RNPEP, ROMO1, RPLP0, RPN1, RRAS, RRBP1, S100A16, S100A2, S100A4, SALL3, SCRIB, SCUBE2, SDC1, SDF2L1, SELENON, SERPINA1, SERPINH1, SETDB1, SF3A2, SGSH, SHKBP1, SHOX2, SLC15A3, SLC16A1, SLC16A3, SLC25A39, SLC27A3, SLC35A4, SLC35D2, SMCO4, SND1, SNRNP200, SPNS1, SPSB1, SPSB4, SQOR, SRGN, SSR2, SSR4, STAT3, STK10, STK36, SURF4, SUSD6, SYDE1, SZRD1, TAGLN2, TAP1, TAPBPL, TAX1BP3, TCF3, TCF7L1, TCIRG1, TCTN1, TGIF2, THBS3, TIMP1, TIMP3, TM9SF1, TMEM100, TMEM138, TNC, TNFRSF1A, TNIP1, TNIP2, TNS3, TPST1, TRAF3IP2, TRAF4, TRIB3, TRIM28, TRIM5, TRIOBP, TRIP10, TRIP6, TSKU, TSPO, TTYH3, TWIST1, TXNIP, TYK2, UBE2L6, UCP2, UPP1, UXT, VAMP5, VAMP8, VAT1, VAX2, VCL, WASF2, WDR6, WDR83OS, WIPI1, ZC3HAV1L, ZC3HC1, ZFYVE26, ZNF282, ZNHIT1, ZYX
Column: 41598_2025_22034_MOESM2_ESM.xlsx-Supplementary_table_3-Unnamed_2

Genes (232): ABCA5, ADAMTS19, ADD3, AGTPBP1, AKAP11, AKTIP, AMN1, ANKRD46, ANLN, ANO3, ATAD1, ATP1B1, ATP2B1, ATP6V1A, ATP6V1C1, AUH, BBS7, BEND6, BRMS1L, BTBD10, CACNA1B, CADPS2, CALM1, CAMTA1, CAP2, CCDC85A, CCNA1, CCSER2, CD55, CDH18, CDS1, CISD1, CLASP2, CLCA4, CLDND1, CLVS2, CMAS, CNTN3, CPE, CPEB3, CSTF2T, DAB1, DEPTOR, DGKE, DNAJC12, DNAJC27, DOCK9, DSP, ECPAS, EFR3A, EGR3, ELOVL4, ELOVL7, ENPP4, ENPP5, EPCAM, EPS15, FAM107B, FAM217B, FAM81A, FBXW7, FEZF2, FLRT3, FSTL5, FUT8, GALNTL5, GHITM, GLCE, GLS, GPD1L, GPHN, GPR137C, GSKIP, GUCY1B1, HECW1, HECW2, HIGD1A, HMGCLL1, HMGCR, HMGCS1, HOMER1, HOOK1, HPRT1, HSPA4L, HSPH1, IDI1, JAKMIP1, KCNJ12, KCNT1, KIAA0319, KIF21A, KIF21B, KIF2A, KIF5C, KIFAP3, KLHL2, LANCL1, LONRF2, LPGAT1, LRFN5, LRRC8B, LYSMD2, MAL2, MAP2K4, MAPK9, MBNL2, MDH1, ME1, MEGF9, MMD, MSMO1, MTMR7, MTURN, MYCBP2, NAPB, NBEA, NCAM2, NCEH1, NCOA7, NDFIP2, NECAB1, NET1, NIPA1, NKRF, NLK, NMT2, NPY1R, NR1D2, NR4A2, NSF, NT5DC1, NTN4, OAT, OPTN, OXCT1, OXR1, PCMT1, PCP4, PDE8B, PDP1, PFN2, PIP4K2A, PKIA, PLCB1, PLCL2, PLCXD3, PLEKHA1, PPA1, PPM1E, PPM1K, PPP1R3C, PPP3CA, PPP3R1, PREPL, PRKCE, PRNP, PRRG1, PTPN4, PTPRK, PVALB, PXK, RAB11FIP2, RAB3B, RASGEF1A, RASGRP1, RB1CC1, RBM24, REEP1, RERG, RTN3, RUNDC3B, RYBP, SC5D, SCAI, SCAPER, SCG5, SCN8A, SCOC, SEC62, SEMA3C, SERINC1, SH3BGRL2, SHTN1, SLC12A2, SLC16A14, SLC27A2, SLC38A1, SLC39A10, SLITRK4, SLITRK5, SLK, SNX30, SPOCK1, SPRYD7, SRPK2, SSTR2, SSX2IP, STAM, STAMBPL1, STK39, STOX1, STOX2, STRBP, STXBP5, SUCLA2, SYT1, SYTL2, TBC1D12, TBC1D9, TENM3, TEX2, TM2D3, TMEM144, TMEM14A, TMTC4, TPD52, TPD52L1, TRAPPC6B, TRHDE, TRIM2, TRIM23, TRIM59, TSPAN7, TSPYL5, TULP4, TUSC3, USP46, WAC, XK, YWHAH, ZNF248, ZNF25
Column: 41598_2025_22034_MOESM2_ESM.xlsx-Supplementary_table_3-Unnamed_3

Paper: PMC12578925
